Source: Rummagene, which extracts columns of genes from supplementary tables. Genes are given as human symbols even where the study used another organism, and not in the table's order.

Genes (8): ACOX2 ADSL FABP1 GSTT1 HPGDS IDH1 PAICS UGT2A1
Column: main.nxml--Unnamed_2
Caption: the transcriptome are consistent with the RNA-seq results and the content of TMT protein (**Table 4**)  Correlated protein and mRNA pair expression comparisonsGene nameUGT2A1GSTAL2HPGDSGSTT1IDH1ACOX2FABP1ADSLAIRC

Paper: PMC8319801
